Paper: PMC12532717
Source: Rummagene, which extracts columns of genes from supplementary tables. Genes are given as human symbols even where the study used another organism, and not in the table's order.

Column: 41380_2025_3095_MOESM17_ESM.xlsx-Sheet1-SI_Table_8-_Significantly_deregulated_mRNAs_in_AD_vs_control_synaptosomes; 41380_2025_3095_MOESM17_ESM.xlsx-Sheet1-Unnamed_10
Genes (658): ABLIM1, ABR, ACACB, ACO2, ACTB, ACTG1, ACTR3, ADCY9, ADCYAP1R1, ADGRA3, ADGRV1, ADIPOR2, AFF1, AGFG2, AHCYL2, AHNAK, AIF1L, AJAP1, AJM1, AK4, AKAP13, ALCAM, AMD1, AMOT, ANKRD11, ANP32A, APBB1, APC2, API5, APLP1, APOD, ARHGAP31, ARHGAP35, ARHGEF17, ARHGEF2, ARHGEF40, ARID1A, ARL3, ARL6IP1, ARL8B, ARLN, ARPC2, ARPC5, ARPP19, ARRB1, ASAH1, ASXL1, ASXL2, ATN1, ATP1A2, ATP1B1, ATP5F1A, ATP5F1B, ATP5MC2, ATP5ME, ATP5MK, ATPAF1, ATXN2L, AUTS2, AXIN1, B2M, BACE1, BAG3, BAHCC1, BAHD1, BAZ2A, BCL2, BCL6, BCL9L, BCORL1, BEX3, BEX4, BICRA, BIN1, BLTP2, BNIP3, BNIP3L, BPNT2, BRK1, BTF3, C11orf58, C2orf72, CACNA1I, CALM2, CAPN2, CAPZB, CASTOR2, CCDC25, CCDC85C, CCT7, CDC42, CDC42EP1, CDC42SE2, CDC50A, CDKN1B, CEP170B, CERS2, CFL1, CFL2, CHCHD2, CHLSN, CHMP2A, CHMP4B, CHP1, CHTOP, CIC, CIRBP, CLDND1, CLTA, CMTM4, CNBP, CNDP2, CNIH1, CNOT12, CNP, CNRIP1, CNTN2, COL5A3, COPS7A, COX7A2, COX7C, COXFA4, CRB2, CREBBP, CRY2, CSNK2A1, CTNND2, CTTN, CUTA, CUX2, CYB5B, CYCS, DAB2IP, DAZAP2, DBNL, DCTN2, DCTN4, DDB1, DDHD2, DDX42, DDX5, DENND4B, DGKG, DHCR24, DIAPH1, DLG5, DLGAP4, DNAJB1, DNAJC18, DNER, DOHH, DSTN, DTNA, DUSP8, DYNC1I2, DYSF, EDIL3, EEF1B2, EGFR, EID1, EIF1, EIF1AX, EIF2S3, EIF3F, EIF3H, EIF3K, EIF4A2, EIF5B, ELFN2, ELK1, ELL2, EML2, ENAH, ENDOD1, ENSA, EP300, ERC1, ERGIC1, ERMN, EZH1, FAM193B, FAM53C, FBRSL1, FBXL18, FBXL5, FBXO7, FDFT1, FEZ1, FGFR1, FIS1, FLNA, FMN2, FOSL2, FOXG1, FOXK1, FOXN3, FOXP4, FTH1, FURIN, FUS, FYRD1, GABARAPL1, GABARAPL2, GAP43, GAREM2, GAS2L1, GATAD2A, GDI2, GLI3, GLIS3, GOLGA7, GPBP1, GPM6A, GPM6B, GPR155, GRAMD4, GRM3, GRSF1, GSE1, H3-3B, HABP4, HADHA, HAGH, HCFC1, HDAC4, HDAC6, HDGFL3, HECA, HEXIM1, HIF3A, HINT1, HIVEP3, HMGB1, HMGCS1, HNRNPA1, HNRNPD, HNRNPDL, HNRNPK, HNRNPM, HS6ST1, HSBP1, HSP90B1, HSPA9, IDH3A, IFFO2, IGF1R, IGSF9B, IMP4, INPPL1, INSYN1, IPO13, IPO5, IQCE, IRF2BPL, ITGB5, ITM2B, ITPKB, ITSN1, IVD, JADE2, JDP2, JMJD6, KCNJ10, KCNMB4, KCNN3, KDM2A, KDM6B, KIAA1671, KIF1A, KIF21B, KLHL21, KMT2B, KMT2D, LAMP1, LAMP2, LAMTOR1, LANCL1, LANCL2, LARP6, LARS1, LASP1, LDHA, LGI3, LMNA, LMTK3, LPIN1, LPP, LRP1, LRP4, LTAP1, MACF1, MAL, MAP1LC3A, MAP1LC3B, MAPK4, MARCKSL1, MAST2, MBP, MCF2L2, MED13L, MED29, MEGF8, MFHAS1, MGAT3, MGAT5B, MICAL3, MKNK2, MLLT1, MLLT6, MNT, MOBP, MORF4L1, MORF4L2, MPRIP, MRAS, MRFAP1, MRPS23, MSI1, MTMR3, MTSS2, MYH9, MYORG, NACA, NACC2, NAV2, NAXD, NCALD, NCAN, NCOR2, NDFIP1, NDRG1, NDUFS5, NDUFV1, NDUFV3, NEBL, NECAB1, NF2, NFIX, NHSL1, NHSL3, NIPAL3, NKX6-2, NOTCH2, NOVA2, NPM1, NR1D1, NRDC, NSD1, NWD1, OAZ2, OGA, PALLD, PAQR4, PAQR6, PCBP4, PCNP, PCNX3, PDAP1, PDE4DIP, PDGFRB, PDZD2, PEAK1, PEBP1, PER1, PFKFB3, PFN1, PFN2, PHF21A, PHRF1, PINK1, PIP4K2A, PIP5K1C, PITPNM1, PITPNM2, PLAAT3, PLEC, PLEKHA6, PLEKHB2, PLEKHM1, PLP1, PLXNA2, PMP22, POM121, POU3F3, PPDPF, PPIA, PPP1R26, PPP2CA, PPP2R2A, PPP2R2B, PPP4R3A, PPP6R1, PPT1, PRDM11, PRDM16, PRELP, PRKACB, PRKAR1A, PRKCSH, PRMT1, PRPF19, PRR12, PRRC2A, PSD2, PSEN1, PSIP1, PSMB2, PSMD1, PSMD4, PSME3IP1, PTCH1, PTGES3, PTMA, PTN, PTPN21, PUF60, QDPR, RAB11A, RAB14, RAB18, RAB40B, RAB6A, RAB7A, RAC1, RAI1, RALY, RAN, RAPGEF1, RASSF8, REEP5, RERE, RGMA, RHEB, RHOA, RNF141, RNF167, RNF187, RNF213, RNF24, ROCK1, RPL10, RPL10A, RPL11, RPL15, RPL19, RPL22, RPL23, RPL23A, RPL24, RPL27, RPL29, RPL3, RPL30, RPL31, RPL37, RPL37A, RPL39, RPL4, RPL41, RPL5, RPL6, RPL7, RPL7A, RPLP0, RPS12, RPS13, RPS15A, RPS18, RPS25, RPS26, RPS27, RPS27A, RPS29, RPS6, RPS7, RPS8, RSL1D1, RTF2, RTL8C, RTN3, RTN4, RTRAF, RUBCN, RUFY3, RXRA, RYR1, RYR3, S100B, SALL2, SAMD4A, SAP18, SAR1A, SARAF, SASH1, SBF1, SBK1, SCARB2, SCD, SCD5, SCMH1, SCRIB, SDC3, SDK2, SEC14L1, SEC16A, SEMA3B, SEMA4D, SEPTIN4, SEPTIN7, SEPTIN8, SERINC1, SERINC3, SERPINE2, SETD1A, SETD1B, SF3B2, SH3GL3, SH3PXD2B, SHANK1, SHANK3, SHISA4, SIRPA, SIRT2, SKI, SKP1, SLC25A3, SLC25A42, SLC25A5, SLC30A9, SLC41A1, SLC44A1, SLC48A1, SLC7A2, SLC7A5, SMARCC2, SMIM14, SMIM7, SNU13, SNX17, SNX33, SOD1, SORBS1, SOX10, SOX9, SPATA2, SPCS3, SPEG, SQSTM1, SRC, SRP14, SRP68, SRP9, SRRM2, SRSF3, ST3GAL2, STK35, STK39, STMN1, STMN4, STRAP, STX12, STX7, SUPT16H, SWAP70, SYNM, SZT2, TALDO1, TAX1BP1, TBCB, TCEAL2, TCEAL4, TCF25, TCF3, TCFL5, TCP1, TERF2IP, TF, TGFB1, TLE3, TLR4, TM9SF3, TMA7, TMED2, TMEM151A, TMEM184B, TMEM59, TMSB4X, TNIK, TNK2, TNRC18, TNS3, TOMM20, TPM3, TPM4, TRIM8, TRIO, TRRAP, TSHZ1, TSPAN14, TSPAN3, TSPAN7, TSR2, TTBK1, TTC28, TTYH2, TTYH3, TUBA1A, TUBA1B, TUBB, TUBB2B, TUBB4A, TXNL1, UBB, UBE2D2, UBE2D3, UGP2, UQCR10, UQCR11, UQCRB, UQCRQ, VAMP3, VAPA, VCP, VPS35, VPS52, VSNL1, VWA1, WIZ, WWC1, XRCC6, YAP1, YWHAE, YWHAQ, YWHAZ, ZBTB40, ZBTB7B, ZC3H4, ZC3H7B, ZCCHC14, ZCRB1, ZDHHC8, ZFP36L1, ZFTA, ZHX3, ZKSCAN1, ZMAT2, ZMIZ1, ZMIZ2, ZMYND8, ZNF423, ZNF512B, ZNF592, ZNF609, ZNF641, ZNF646, ZNF706, ZNRF3, ZSCAN18

Column: 41380_2025_3095_MOESM19_ESM.xlsx-AD_vs_Control_Mass_spec_Complet-Unnamed_14; 41380_2025_3095_MOESM19_ESM.xlsx-AD_vs_Control_Mass_spec_Complet-Unnamed_17
Genes (152): ACLY, ADAM22, ADD2, AGAP2, AKAP12, ARF1, ATIC, ATP5PO, ATP6V1C1, BCAP31, BCL2L13, BCR, C1QBP, CADM3, CALM1, CAMK2B, CAMK2D, CASKIN1, CDC42BPB, CKAP5, CLIC4, CLIP2, CLTC, CNTNAP1, CNTNAP2, CSE1L, CTSD, DCTN2, DLG2, DNAJA1, DNAJC6, DPYSL5, ECHS1, EEF1A1, EEF1A2, EEF2, EHD1, ENO1, ENPP6, EPB41L3, ETFA, FARP1, FASN, FBXO2, FGB, FGG, FKBP8, GABBR2, GATD3, GNAI1, GPI, H1-2, HADH, HEPACAM, HMOX2, HNRNPD, HSD17B12, HSD17B4, HSDL2, HSPA12A, HSPA2, HSPA4, HSPA8, HSPB1, INA, KIF21A, LASP1, LDHA, LDHB, MAP1A, MAP1B, MAP2K1, MAP4, MAPK8IP3, MARCKS, MINK1, MOBP, MOG, MYO5A, NDRG2, NDRG4, NDUFA2, NDUFB10, NEFM, NONO, NSFL1C, OPCML, PA2G4, PDCD6, PDXK, PEA15, PFN1, PGAM1, PGAM5, PGK1, PGRMC1, PPIA, PPP2R1A, PPP3R1, PRDX2, PREPL, PRKACA, PRKACB, PRKCE, PTPA, PTPRZ1, PURA, PYGB, PYGM, RAB22A, RDX, RHOB, RPL13, RPLP2, RTN4, RUFY3, SCRN1, SEPTIN4, SEPTIN7, SEPTIN8, SEPTIN9, SKP1, SLC4A4, SLC6A7, SNAP25, SNCG, SPTAN1, ST13, SYNPO, TF, TIMM50, TMSB4X, TOM1L2, TPI1, TPM1, TPM4, TUBB2A, TUBB4A, TUBB4B, UBA1, UCHL1, UQCRC1, VAT1L, VBP1, VGF, VPS35, VPS50, VSNL1, WDR1, YWHAE, YWHAG, YWHAH
